Gene lists read by software from the paper's tables and supplementary files (Rummagene). Names were converted to human gene symbols, whatever the organism studied; row order is not kept.

Genes (57): PPIB, CFL1, APEX1, TXN, SUB1, FKBP3, HNRNPK, FEN1, YTHDF3, ATXN2L, SF3A1, NONO, PA2G4, UBA52, SF1, MANF, ANXA2, MAP4, SF3B5, KRT2, H1-4, TCEA1, HSPA1A, SFPQ, HSPA8, HTATSF1, TUBA1C, RAN, RBM14, KHSRP, DNAJC9, PARP1, KRT9, SNRPD2, DNAJC8, DCD, KRT1, YTHDF2, ATP5IF1, TOMM34, MAPRE1, SF3B2, HNRNPD, KRT10, ACTG1, CHMP4B, BANF1, HMGB1, SF3B4, SNRPA1, PRSS1, HSPA5, LRPAP1, SF3A3, EIF5A, SF3B3, ENO1
Column: 41598_2018_19689_MOESM2_ESM.xlsx-Sheet1-Unnamed_1
Caption: The immuno-precipitated Akt**1**  Dataset 1

Genes (212): SMNDC1, NOTCH2, EPPK1, RANBP1, MARCKS, NUCLEOLIN, TMPO, UNG, PDAP1, VRK1, C15orf40, PRKDC, TKT, NARS1, HSP90AA1, CCT4, TDRP, ZYX, ACTB, DBN1, DAZAP1, GNG12, TCOF1, TUBB, ANKHD1, DVL2, EIF3J, UFD1, MAPT, RBM3, LSM4, PTBP1, SNRPD1, FLNA, DDX1, DPY30, GTF2E1, EPS8, CALD1, NAP1L1, SPTAN1, EEF1A1, TAOK1, CCDC6, GNB1, SPTBN1, DNAJC17, DNAJB1, MAPRE3, BUB3, LSM12, CLNS1A, RPS5, EEF1B2, TUBB4B, MYO6, TPI1, GTF2B, CUTC, TIMM13, ANLN, EIF2D, PDCD6IP, SRRT, HNRNPH1, YWHAE, NUMA1, HNRNPH3, SNX9, SF3A2, SF3B1, HMGB3, EIF1, ACACA, PHGDH, ATP5F1A, ANXA6, EIF2A, CANX, MCAT, SNRPB2, SF1, BTF3, IRS4, UBAP2L, HNRNPM, NACA, SF3B6, DDX17, CALM1, RNMT, HSP90AB1, NPM1, DDX6, PABPC1, SET, CPNE3, SKP1, ARID1A, NOSIP, LSM7, TMOD3, HNRNPU, MRPL12, LIMA1, RTCB, ERH, MYO1D, CC2D1A, TRIP6, TAGLN2, PHB1, SNRPD3, FBXO22, ACTN4, SNRNP200, VCP, ATP5F1B, MRFAP1, VIM, LRRC47, HDGF, PDIA3, MRRF, TCERG1, PAIP1, UBA1, MYH10, BTF3L4, BASP1, YTHDF1, HNRNPDL, TUBA1B, MYH9, NFIA, VPS37B, HNRNPA2B1, KHDRBS1, CHERP, RPLP1, CORO1B, TOM1, MARCKSL1, LRCH2, KPNA2, CCNB1, SNRPG, HSPA9, RPRD1A, EFHD1, KPNB1, XRCC5, CRTC3, MYL6, FAM50A, EWSR1, HSPD1, RPRD1B, TRIM25, CDC37, NTPCR, RPS28, RNASEH2A, STOML2, XRCC6, HNRNPA1, ATXN2L, CCDC97, SLC25A5, VDAC1, DDX3X, RTRAF, DIAPH3, EIF4G1, SCYL1, RPA3, PSPC1, EEF2, PRCC, API5, PAWR, PICALM, CTNND1, CAPZA1, RPLP2, PFN1, C1QBP, PRRC2C, TRIM21, NUCKS1, HS1BP3, FAM222B, IQGAP1, CDK1, CTNNA1, EIF5, MATR3, HBS1L, FLNB, CAPRIN1, EIF4G2, PIN4, GTF2E2, SPINDOC, CORO1C, AKT1, EIF4H, SPTBN2, ACTC1, SARNP, KRT8, MCRIP1
Column: 41598_2018_19689_MOESM5_ESM.xlsx-Sheet1-Gene_ID; 41598_2018_19689_MOESM4_ESM.xlsx-Sheet1-Unnamed_2
Caption: heavy/light or medium/light ratios for all 213 high-confidence interactors is provided in Supplementary Table **4**  Dataset 4

Genes (39): FEN1, HTATSF1, SFPQ, SF3B4, KRT1, KRT9, HSPA8, TOMM34, APEX1, FKBP3, YTHDF2, HNRNPK, SF3B2, EIF5A, BANF1, TCEA1, KRT10, MAP4, CHMP4B, UBA52, MANF, SF3B3, NONO, SF3B5, KRT2, ACTG1, HMGB1, SF3A1, SNRPD2, MAPRE1, HSPA1A, SNRPA1, HNRNPD, PARP1, YTHDF3, DNAJC8, CFL1, SF3A3, HSPA5
Column: 41598_2018_19689_MOESM3_ESM.xlsx-Sheet1-Gene_ID
Caption: at 1% G-FDR-fit were considered as putative interactors. This gave us a list of **2**  Dataset 2

Genes (23): NUCKS1, EIF2A, IRS4, HNRNPDL, RBM3, DBN1, ACTB, MYO1D, SARNP, CCNB1, EPPK1, SMNDC1, SLC25A5, NOTCH2, CDK1, SPTBN2, ERH, MYH9, HDGF, STOML2, ANXA6, CORO1C, KPNB1
Column: 41598_2018_Article_19689.nxml--Gene_names
Caption: hours relative to the control value, and the results obtained are presented in Table **2**  RT for the silenced genes in different cell cycle phases and their cumulative PDT were determined in hours. PLK1 and Akt1 were employed as positive controls for cell cycle arrest. NS siRNA treated sample represented the negative controlNS siRNA(Control)EIF2AERHIRS4MYH9SPTBN2KPNB1ACTBSARNPDBN1NOTCH2CDK1HNRNPDLANXA6SMNDC1CCNB1STOML2SLC25A5HDGFCORO1CNUCKS1RBM3MYO1EPPK1

Genes (22): CDK1, EIF2A, CORO1C, KPNB1, HNRNPDL, DBN1, IRS4, ACTB, ERH, ANXA6, SMNDC1, HDGF, NUCKS1, SPTBN2, SLC25A5, EPPK1, SARNP, STOML2, MYH9, NOTCH2, CCNB1, RBM3
Column: 41598_2018_Article_19689.nxml--Samples

Paper: PMC5778034
